Paper: PMC12121356
Source: Rummagene, which extracts columns of genes from supplementary tables. Genes are given as human symbols even where the study used another organism, and not in the table's order.

Column: sxaf010_suppl_supplementary_materials.pdf-0-ID
Genes (12): BAALC, CD44, CFI, COMMD3-BMI1, DNAAF19, EGFR, HGF, PLCD1, PLCD3, S100A10, SERPINA3, TCP10L

Column: sxaf010_suppl_supplementary_materials.pdf-0-Gene
Genes (14): BAALC, BMI1, CD44, CFI, DNAAF19, EGFR, HGF, IL13RA1, PLCD1, PLCD3, S100A10, SERPINA3, SOD2, TCP10L

Column: sxaf010_suppl_supplementary_materials.pdf-1-Genes
Genes (6): CD44, CFI, EGFR, S100A10, SERPINA3, SOD2

Column: sxaf010_suppl_supplementary_materials.pdf-3-Primary
Genes (13): BCL11B, CALB1, CD44, CUX1, GFAP, MAP2, NRP1, PAX6, S100A10, S100B, SERPINA3, SOD2, VIM
